Paper: PMC12744851 (part 2 of 2)
Gene lists read by software from the paper's tables and supplementary files (Rummagene). Names were converted to human gene symbols, whatever the organism studied; row order is not kept.

Column: mmc3.xlsx-EB_ntEB_WT_GFP_common_up-Geneid
Genes (1416): A1CF, ABCA1, ABCA6, ABCA8, ABCC8, ABLIM3, ACACB, ACADSB, ACCSL, ACKR1, ACKR5, ACOT12, ACSL5, ACSM2B, ACSM4, ACYP2, ADAD2, ADAM23, ADAM28, ADAM7, ADAMTS10, ADAMTS13, ADAMTS15, ADAMTS16, ADAMTS19, ADAMTS8, ADAMTSL1, ADAMTSL3, ADCY3, ADCY4, ADGRG6, ADGRL4, ADH4, ADORA2B, ADORA3, ADRB2, ADRB3, AFP, AGR2, AGT, AGTR1, AGXT2, AHSP, AIG1, AIPL1, AJAP1, AK5, AK8, AKR1C4, ALB, ALDH1A1, ALDH1A2, ALDH1B1, ALDH1L1, ALDH3A1, ALDOB, ALK, ALKAL1, ALLC, ALPK2, ALX1, AMBP, AMPD3, ANGPT1, ANGPTL5, ANGPTL7, ANK2, ANKRD29, ANKRD34B, ANKRD44, ANKRD45, ANKRD66, ANKS1B, ANKS4B, ANO3, ANO5, ANXA10, AOC1, AOX1, AP3B2, APBA2, APCDD1L, APLNR, APOA1, APOA2, APOA4, APOA5, APOB, APOBEC2, APOC2, APOC3, APOH, AQP4, AQP6, AREG, ARFGEF3, ARHGAP28, ARHGEF15, ARHGEF25, ARHGEF33, ARHGEF38, ARL5C, ARMC12, ARMC2, ARMC3, ARMH4, ARNT2, ARPP21, ARSI, ARSJ, ASB4, ASPA, ASTN2, ASXL3, ATOH8, ATP1A3, ATP1B2, AUTS2, B3GNT8, BAIAP2L2, BBS2, BCAS1, BDKRB2, BECN2, BEND4, BEST1, BHMT2, BICC1, BICD1, BMP2, BMP3, BMPER, BMPR1B, BNC1, BOLL, BPIFB3, BRD9, BRINP2, BTBD19, BTLA, BTNL9, C1QL1, C1QTNF3, C1QTNF5, C1R, C1S, C2, C2CD4C, C2CD4D, C3AR1, C4BPA, C4BPB, C5AR1, C6, C8A, C8B, CA13, CA4, CABP1, CACNA1C, CACNA1G, CACNA2D1, CACNA2D3, CACNB4, CACNG2, CADM2, CADM3, CAMK2A, CAMP, CAND2, CAPSL, CARD6, CASR, CATIP, CAVIN4, CBLN1, CCDC152, CCDC185, CCDC190, CCDC54, CCDC88A, CCDC89, CCL14, CCL15, CCL21, CCM2L, CCN4, CCNA1, CCR1, CCR5, CCR8, CCR9, CD163, CD1D, CD200R1, CD34, CD36, CD4, CD40, CD69, CD83, CD8B, CD93, CDA, CDCA7L, CDH10, CDH15, CDH17, CDH18, CDH2, CDH20, CDH6, CDH7, CDH8, CDHR2, CDKL1, CDRT4, CEND1, CEP126, CERKL, CERS3, CES4A, CFAP251, CFAP54, CFAP77, CFB, CHIT1, CHN1, CHRDL2, CHRM2, CHRNA2, CHST1, CHST10, CHST13, CHST15, CHST2, CHST8, CIMAP1C, CISH, CKM, CLDN1, CLDN10, CLDN11, CLDN16, CLDN18, CLDN5, CLEC10A, CLEC14A, CLEC17A, CLEC5A, CLIP2, CLIP4, CLPSL2, CLRN2, CLSTN2, CLSTN3, CLXN, CMTM5, CMYA5, CNDP1, CNGA1, CNIH3, CNMD, CNR1, CNRIP1, CNTLN, CNTN3, CNTN4, CNTNAP2, CNTNAP4, COL23A1, COL24A1, COL27A1, COL5A3, COL6A3, COL6A5, COL9A1, COLEC10, COLEC11, CPA3, CPAMD8, CPEB1, CPLX1, CPLX2, CPN1, CPN2, CPNE4, CPNE9, CPO, CPQ, CPVL, CRABP1, CREB3L3, CRISPLD1, CRMP1, CRTAM, CRYAA, CRYBB1, CRYBG3, CRYGC, CRYGD, CRYGN, CRYM, CSMD1, CSN3, CSNK1A1L, CSPG4, CSRNP3, CSRP3, CST11, CST4, CST5, CST9, CST9L, CSTL1, CTLA4, CTNNA2, CTNND2, CTSC, CTSE, CTSK, CTXND1, CUBN, CUX2, CUZD1, CXCL12, CXCL14, CXCL2, CXCR1, CXCR4, CXCR5, CYGB, CYLC2, CYP2C18, CYP4F11, CYP7B1, CYSLTR2, CYTL1, DAAM2, DAB1, DACH1, DACT1, DAW1, DCC, DCDC2, DCHS2, DCLK1, DCLK2, DDIT4L, DDO, DENND2A, DES, DEUP1, DGKB, DGKG, DGKH, DIO2, DIO3, DIRAS2, DLGAP1, DLK1, DLX2, DMP1, DNAAF11, DNAJC18, DNALI1, DNASE2B, DNM3, DNTT, DOCK10, DOCK2, DOK5, DOK7, DPF1, DPP10, DPP4, DPP6, DPPA3, DPPA5, DPYS, DRC1, DSCAM, DSCAML1, DTNA, DUOX1, DUOXA1, DUSP26, DYDC2, DYNLT4, DYTN, EAF2, ECRG4, EDARADD, EDN2, EEF1A2, EFCAB5, EFEMP1, EFHB, EGR1, EGR3, EHBP1, EHBP1L1, EHD2, EIF4E3, ELAVL4, ELN, EMILIN1, EML1, EN1, ENG, ENHO, ENPP2, ENPP4, EPB41L2, EPDR1, EPHA5, EPHA7, EPOR, EPYC, ERICH3, ERICH4, ESR1, ETS1, ETV1, EVL, EVX1, EVX2, EXOC3L1, EYA1, EYA4, F10, F13A1, F13B, F2, F2RL2, FABP1, FABP7, FADS6, FAM107A, FAM110D, FAM124B, FAM135B, FAM149A, FAM180B, FAM186A, FAM227B, FAM229B, FAS, FAT1, FAT4, FBLL1, FBLN7, FBN2, FBN3, FBXL16, FBXO16, FBXO32, FBXO43, FCER1G, FCRL2, FCRL3, FERMT3, FETUB, FGA, FGB, FGD2, FGD5, FGF18, FGF7, FGF8, FGF9, FGG, FGL1, FGL2, FILIP1, FILIP1L, FMN2, FOLR2, FOXA3, FOXF1, FOXF2, FOXL3, FOXN1, FOXQ1, FPR3, FREM1, FRK, FRY, FRZB, FSD1L, FSIP2, FSTL5, FUT2, FXYD6, FYB2, FYN, FZD1, FZD10, GABBR2, GABRB2, GABRG2, GABRG3, GAD1, GADL1, GALP, GALR1, GAPT, GAREM2, GARIN4, GAS2, GASK1B, GBA3, GC, GCK, GCSAML, GDA, GDAP1, GDNF, GFPT2, GFRA2, GGT5, GHR, GIMAP1, GIMAP4, GIMAP6, GIMAP8, GIPC2, GJA3, GJA4, GLI2, GLP2R, GLT8D2, GMFG, GNB3, GNG11, GNG8, GOLT1A, GPER1, GPM6A, GPR12, GPR139, GPR158, GPR162, GPR17, GPR176, GPR183, GPR19, GPR20, GPR27, GPR37, GPR63, GPR65, GPRC5A, GPRIN1, GPRIN3, GRB14, GRIA1, GRIA4, GRID2, GRIK5, GRK4, GRM5, GRM7, GSC, GSG1, GUCY1A1, GUCY1A2, GUCY2D, GXYLT2, GYPA, H1-5, HABP2, HAND2, HAO2, HAPLN3, HBE1, HBM, HBZ, HCAR1, HCLS1, HCN1, HDAC9, HDGFL1, HDGFL3, HECTD2, HEPACAM, HGD, HHEX, HHIPL2, HINT3, HKDC1, HLF, HLTF, HMGCS2, HNF1A, HOGA1, HORMAD1, HOXA11, HOXA13, HOXA2, HOXB1, HOXD1, HOXD10, HOXD11, HOXD13, HOXD3, HOXD4, HOXD9, HP, HPCA, HPCAL4, HPD, HPGDS, HPX, HRH1, HS3ST2, HS3ST5, HSD17B13, HSD17B2, HSD17B3, HSPA12A, HSPA12B, HSPB2, HTR1F, HTR2A, HTR4, IBSP, ID4, IGFBP1, IGFBP4, IGFLR1, IGSF11, IHO1, IKBKE, IL12RB1, IL1A, IL1B, IL1R2, IL27RA, IL33, IL33R, IL36R, IMPG2, INKA1, INMT, INSL6, INSYN2B, IQSEC3, IRAG1, IRAK3, IRF5, IRX1, ISLR, ISLR2, ITGA11, ITGA2B, ITGA4, ITGA8, ITGAD, ITGBL1, ITIH3, ITLN2, ITPKB, IYD, JAKMIP1, JAKMIP2, JAM3, JPH1, JPH4, KATNAL2, KCNA4, KCNAB1, KCNAB3, KCNB2, KCNF1, KCNG4, KCNH1, KCNH4, KCNH5, KCNJ16, KCNK13, KCNMB2, KCNN1, KCNN2, KCNQ3, KCNQ5, KCP, KCTD12, KCTD16, KCTD8, KDM4E, KDR, KHDC3L, KIAA0408, KIF6, KIT, KLF12, KLF17, KLHL10, KLHL14, KLHL3, KLK7, KLKB1, KLRG1, KMO, KPNA7, KY, L3MBTL4, LACRT, LAMA2, LAMA4, LAMC3, LAPTM5, LAYN, LBHD2, LCA5L, LCNL1, LCP2, LDB2, LDLRAD1, LDLRAD4, LGI2, LHFPL4, LHX6, LIMCH1, LIMD2, LINGO2, LIPC, LIPE, LIX1L, LMO2, LPAR5, LRFN2, LRFN5, LRG1, LRGUK, LRIT1, LRP12, LRP4, LRRC25, LRRC36, LRRC38, LRRC39, LRRC3B, LRRC4, LRRC43, LRRC49, LRRC55, LRRC75A, LRRC9, LRRK2, LRRN1, LRRN2, LRRN4CL, LRRTM1, LRRTM3, LRRTM4, LTB, LTBP2, LY6G6D, LY9, LYG2, LYL1, LYVE1, LYZ, MACROH2A2, MADCAM1, MAF, MAGEL2, MALRD1, MAMDC2, MAMSTR, MAP1A, MAP1B, MAP3K20, MAP3K7CL, MAPK4, MAPK8IP2, MAPRE2, MATN2, MB, MBOAT2, MC4R, MCHR1, MCTP1, MDGA1, MECOM, MEF2C, MEGF10, MEI4, MEIS2, MEPE, MESP2, MFNG, MGAT4C, MINDY4B, MIPOL1, MISP3, MKX, MMD2, MMP1, MMP10, MMP16, MMP20, MMP24, MMRN1, MMRN2, MOB3C, MOCS1, MOG, MOGAT1, MORC1, MORN3, MOXD1, MPO, MPPED1, MPPED2, MRC2, MRGPRX2, MRO, MSC, MSR1, MST1R, MSTN, MTARC1, MTCL3, MTTP, MYCT1, MYH2, MYL10, MYL4, MYMX, MYO18B, MYO1F, MYO3A, MYOG, MYOM3, MYOZ3, NAAA, NAALADL1, NALCN, NALF1, NBEA, NCAN, NCKAP5, NCOA7, NCR3, NDST3, NEFH, NEMP2, NEO1, NFATC4, NFIA, NFIB, NGFR, NHERF4, NHLRC1, NIPAL4, NKAIN3, NKG7, NKX2-5, NKX3-1, NLRC3, NLRC4, NLRP5, NMRK2, NMUR1, NMUR2, NNMT, NOTCH2, NOVA1, NPAP1, NPFFR2, NPHP3, NPHS1, NPL, NPNT, NPW, NPY1R, NPY5R, NR1H4, NR1I3, NR2F1, NR5A1, NR5A2, NRAP, NRG1, NRG3, NRN1, NRROS, NRXN1, NRXN2, NRXN3, NSG2, NT5M, NTRK2, NTS, NUGGC, NWD2, NXPH2, OC90, ODAD2, ODAM, OLFM2, OLFM3, OLFM4, OLFML2A, OOEP, OPRK1, OPTC, OR10W1, OR2B11, OR52E2, ORM1, OTOP1, OTOP2, OXER1, P2RX3, P2RX7, P2RY1, PABPC3, PABPC4L, PACRG, PAH, PALD1, PALM3, PAPOLB, PAPPA2, PAQR5, PAQR7, PAQR9, PAX7, PBX1, PBX3, PCBP3, PCDH12, PCDH18, PCDH7, PCDH8, PCDH9, PCOLCE2, PCP4L1, PCTP, PDC, PDE11A, PDE3A, PDE3B, PDE4B, PDE5A, PDE6A, PDGFC, PDGFRA, PDGFRB, PDZRN3, PELI2, PEX5L, PF4, PGAP4, PGLYRP2, PGM5, PGR, PHLDB2, PHYHIP, PI16, PIANP, PID1, PIK3CG, PIK3R3, PKIA, PLA1A, PLA2G12B, PLA2G1B, PLA2G2A, PLA2R1, PLAAT1, PLAGL1, PLCD4, PLCL1, PLD5, PLEK, PLEKHA2, PLEKHG1, PLEKHG7, PLEKHH2, PLG, PLIN5, PLPPR2, PLPPR5, PLVAP, PM20D1, PMP2, PMP22, POMC, PON1, POPDC1, PPP2R2B, PRAM1, PRAMEF20, PRDM1, PRDM5, PRDM7, PRELP, PREX2, PRICKLE1, PRKCQ, PRKD1, PRKG1, PRL, PROC, PROP1, PRR16, PRR20G, PRRT2, PSD, PSKH2, PTGDR2, PTGER1, PTGS1, PTH2R, PTN, PTP4A3, PTPRCAP, PTPRD, PTPRG, PTPRO, PVALB, PYDC5, PYHIN1, QPRT, RAB27B, RAB38, RAB3C, RAB42, RADIL, RAG2, RAMP2, RANBP3L, RAPGEF4, RARB, RARRES2, RASGRP4, RASSF5, RAVER2, RAX, RBFOX1, RBM46, RBMS3, RBP4, RBP5, RD3, REC114, REEP1, REM1, RGS7BP, RHBDL3, RHOBTB3, RHOJ, RHOQ, RIBC2, RIMBP2, RIMS2, RIPK3, RIPPLY2, RIPPLY3, RIT2, RNASE10, RND2, RNF112, RNF150, RNF180, RNF227, ROBO1, ROBO3, ROBO4, ROPN1L, ROR2, RORB, RORC, ROS1, RPRM, RRAGD, RRH, RSPH1, RSPO2, RTL1, RUBCNL, RUNX1T1, RUNX2, S100A12, S100A8, S100A9, SALL1, SALL2, SARDH, SAXO5, SCAMP5, SCN11A, SCN3A, SCN7A, SCN8A, SCRG1, SCT, SCUBE1, SCUBE2, SEC16B, SEL1L3, SELE, SELENOP, SELP, SEMA3E, SEMA3G, SEMA5B, SEPTIN1, SEPTIN14, SEPTIN5, SERPINA1, SERPINA10, SERPINA6, SERPINB2, SERPINB5, SERPIND1, SESN3, SETBP1, SEZ6L, SFRP2, SFRP5, SFTA2, SFTPA2, SGCB, SGCG, SGIP1, SGTB, SH2D3C, SH2D6, SH3GL3, SHISA3, SIDT1, SIGLEC15, SLA, SLAMF1, SLC10A2, SLC13A5, SLC14A1, SLC15A2, SLC15A5, SLC16A10, SLC16A14, SLC16A7, SLC16A9, SLC24A5, SLC25A12, SLC25A21, SLC26A5, SLC26A9, SLC27A2, SLC28A3, SLC2A2, SLC2A6, SLC30A10, SLC30A8, SLC35F4, SLC35G2, SLC39A5, SLC41A1, SLC44A1, SLC44A4, SLC45A1, SLC46A2, SLC4A8, SLC5A12, SLC5A7, SLC5A9, SLC6A19, SLC6A20, SLC7A14, SLC8A1, SLC8A3, SLC9A9, SLCO1C1, SLCO3A1, SLCO5A1, SLFNL1, SLIT2, SLITRK3, SLN, SLURP2, SMAD3, SMAD9, SMIM24, SMIM5, SMLR1, SMYD1, SNAP91, SNCAIP, SNTG1, SNTG2, SORBS1, SORBS2, SORCS3, SORL1, SOX10, SOX18, SP140, SPACA1, SPAG16, SPAG17, SPAG6, SPATA6, SPATA6L, SPEG, SPESP1, SPHKAP, SPI1, SPINK1, SPINK4, SPN, SPOCD1, SPOCK3, SPON1, SPP1, SPX, SRGAP3, SRGN, SSBP2, ST3GAL2, ST6GAL2, ST8SIA1, ST8SIA2, ST8SIA3, ST8SIA5, STAC, STARD9, STC1, STEAP3, STING1, STK32A, STK36, STMN2, STRA8, STRADB, STRIT1, STYXL2, SULT4A1, SUSD2, SV2A, SYCP1, SYCP2, SYNDIG1, SYNPO2, SYNPR, SYT1, SYT11, SYTL2, TAC1, TACR1, TAGLN3, TAS2R1, TBKBP1, TBX4, TBX5, TBXAS1, TCEA3, TCERG1L, TCF15, TCF23, TDO2, TDRD1, TDRD6, TEC, TEKT2, TEKT3, TENM3, TERB2, TESPA1, TEX12, TF, TFEC, TFPI, TFPI2, TG, TGFBI, TGM7, THBS3, THBS4, THRA, THSD7A, THY1, TIE1, TLCD5, TLE7, TLL1, TLR4, TM4SF1, TM4SF18, TM6SF1, TM6SF2, TMCO5A, TMEFF1, TMEM100, TMEM119, TMEM132E, TMEM150C, TMEM176B, TMEM179, TMEM200C, TMEM212, TMEM229A, TMEM244, TMEM25, TMEM252, TMEM273, TMEM59L, TMEM61, TMEM64, TMEM74, TMEM82, TMIGD3, TMPRSS11D, TNFRSF10D, TNFRSF18, TNFSF10, TNFSF11, TNFSF15, TNIK, TNNT3, TP53I11, TPBGL, TPD52L1, TPH1, TPH2, TPMT, TPO, TRHR, TRIM46, TRIM63, TRIM9, TRIQK, TRPC1, TRPC4, TSBP1, TSHB, TSHR, TSHZ2, TSHZ3, TSLP, TSPAN1, TSPAN11, TSPAN2, TSPAN33, TSPAN8, TSPOAP1, TTC12, TTC16, TTC21A, TTC39C, TTC6, TTL, TTLL11, TTLL7, TTR, TUBG2, TWIST1, TWIST2, UBE2U, UBTFL1, UBXN10, UCHL1, UGT3A2, UNC45B, UNC5C, UNC79, UNC80, USP2, VCAM1, VCAN, VEGFC, VEPH1, VSIG8, VSTM2A, VSTM4, VWA7, VWF, VXN, WDR17, WDR86, WNT2B, WNT5B, WSCD2, XCL1, XCR1, XKR6, XKR9, YJEFN3, ZBBX, ZBTB16, ZBTB20, ZC2HC1B, ZC3H12D, ZDHHC11, ZEB2, ZIC5, ZKSCAN7, ZMAT4, ZNF214, ZNF365, ZNF366, ZNF396, ZNF423, ZNF514, ZNF521, ZNF536, ZNF584, ZNF648, ZNF804A, ZNF827, ZPLD1

Column: mmc4.pdf-8-Unnamed_4
Genes (10): CRIPTO, DCN, DNMT3B, DPPA4, LIN28A, POU5F1, SALL2, SALL4, SOX2, ZFP42

Column: mmc4.pdf-10-ntESC_GFNPA_N_O2G4_ntESC_WT_61_ESC_control_11
Genes (9): CRIPTO, DPPA4, LIN28A, PAX6, POU5F1, SALL2, SOX2, SOX6, TP63

Column: mmc4.pdf-10-Unnamed_1; mmc4.pdf-11-Unnamed_4
Genes (5): AFP, ALB, AMN, CFTR, LGR5

Column: mmc4.pdf-10-ntESC_GFP; mmc4.pdf-11-Unnamed_6
Genes (5): COL1A2, DES, GATA2, PDGFRA, WNT3A

Column: mmc4.pdf-11-Unnamed_0
Genes (8): CRIPTO, DPPA4, LIN28A, NANOG, POU5F1, SALL2, SALL4, SOX2
